Paper: PMC8326561
Gene lists read by software from the paper's tables and supplementary files (Rummagene). Names were converted to human gene symbols, whatever the organism studied; row order is not kept.

Column: fcell-09-666863.nxml--Implicated_molecules_and_pathways
Caption: and therapeutic purposes. Here, we have summarized the circRNAs that are dysregulated in BCa (**Table 1**)  Overview of dysregulated circRNAs in BCap21p21/PTENKIF2CNF-κB/P38/MAPKVANGL1E-cadherin/N-cadherinTGFβ2/Smad3MET/TGF-β2CCAR1/WntKLF10/SlugMMP-9/VEGFEYA4PTENTGFBR2MycB4GALT3IGFBP2ITGA3ΔNP63Wnt/β-cateninRNF2ZEB2FOXP4G3BP2/SRC/FAK/MYD88/MAPKMTDHcyclin D1BRD4/C-myc/EZH2ENO1/SEMA5ARUNX2C-MYCMarch1PROK2SOX11CDK6p27SNAIL1/E-cadherinFBXL18FNTA/KRASLDHAFAKMYBL2TGFβc-MycMMP9VEGFA/VEGFR2STAT3RAB27AvegfaKLF9CITNOTCH2Sox5TGFβR1/VEGF-DRAI2
Genes (29): RNF2, MYBL2, MTDH, IGFBP2, STAT3, RAI2, RAB27A, VANGL1, KLF9, PTK2, PTEN, NOTCH2, FBXL18, FOXP4, TCEAL1, ZEB2, RUNX2, LDHA, KIF2C, SOX11, MMP9, PROK2, MYC, B4GALT3, EYA4, CDK6, TGFBR2, ITGA3, CIT
